Paper: PMC6401303
Gene lists read by software from the paper's tables and supplementary files (Rummagene). Names were converted to human gene symbols, whatever the organism studied; row order is not kept.

Column: v1.xml-Table_1-Enzy_me
Genes (6): FTO, METTL14, METTL3, YTHDC2, YTHDF1, YTHDF2
